Paper: PMC2683874
Gene lists read by software from the paper's tables and supplementary files (Rummagene). Names were converted to human gene symbols, whatever the organism studied; row order is not kept.

Column: 1755-8794-2-20-S9.xls-Positional_Candidates-Breast_gains
Caption: regions that are loss-prone in 35% of cancers (Figure 5, Panel A; Additional file **9**)  Additional file 9AM genes positional candidates in cancers (data from array-CGH)  Click here for file
Genes (40): IL7, IL24, MCL1, TNFRSF11B, NTRK1, MDM4, DEDD, DIDO1, HAX1, BECN1, STK3, FASLG, PEA15, FCMR, PPM1D, CD40, MYC, STK4, RIPK2, PRKAR1A, NGFR, SRC, CKS1B, TRAF5, EBAG9, MAPT, DAP3, TNFSF18, SGK3, CSE1L, BNIPL, MYBL2, MAP3K14, BIRC7, GRB2, STAT3, HNRNPU, TNFRSF6B, MYBL1, AKT3

Column: 1755-8794-2-20-S9.xls-Positional_Candidates-Breast_losses
Caption: regions that are loss-prone in 35% of cancers (Figure 5, Panel A; Additional file **9**)  Additional file 9AM genes positional candidates in cancers (data from array-CGH)  Click here for file
Genes (16): TP53, FXR2, YWHAE, TNFRSF10A, NOD2, BCL2L1, GFRA2, TNFRSF10B, NOL3, TNFSF12, TNFSF13, TNFRSF10C, CLU, PIK3R5, TNFRSF10D, TRADD

Column: 1755-8794-2-20-S9.xls-Positional_Candidates-Cervix_gains
Caption: regions that are loss-prone in 35% of cancers (Figure 5, Panel A; Additional file **9**)  Additional file 9AM genes positional candidates in cancers (data from array-CGH)  Click here for file
Genes (16): TP63, GSK3B, DEDD, FXR1, CARD6, FCMR, TNFSF18, SKP2, RNF7, DAP, TRAF5, FASLG, IL24, GDNF, TNFSF10, MDM4

Column: 1755-8794-2-20-S9.xls-Positional_Candidates-Cervix_losses
Caption: regions that are loss-prone in 35% of cancers (Figure 5, Panel A; Additional file **9**)  Additional file 9AM genes positional candidates in cancers (data from array-CGH)  Click here for file
Genes (14): SPATA3, EI24, TP53AIP1, CASP1, ING2, BOK, IL15, NFKB1, HMGB2, CASP6, PTPN13, CASP3, CUL3, STK25

Column: 1755-8794-2-20-S9.xls-Positional_Candidates-Colon_gains
Caption: regions that are loss-prone in 35% of cancers (Figure 5, Panel A; Additional file **9**)  Additional file 9AM genes positional candidates in cancers (data from array-CGH)  Click here for file
Genes (5): GZMA, DAP, MRPS30, PDCD6, IL6ST

Column: 1755-8794-2-20-S9.xls-Positional_Candidates-Colon_losses
Caption: regions that are loss-prone in 35% of cancers (Figure 5, Panel A; Additional file **9**)  Additional file 9AM genes positional candidates in cancers (data from array-CGH)  Click here for file
Genes (59): TCL1B, LGALS1, BCL2A1, MOAP1, GZMB, BCL2, DAD1, DFFB, TNFRSF14, CARD10, BIK, TNFRSF18, FEM1B, BID, SSTR3, CDK11A, CASP9, BMF, CDK11B, RPL5, NGF, CSF2RB, LGALS3, TTF2, FAF1, IRF9, LIF, TP73, CIDEA, AKT1, ATF4, BCL2L10, BNIP2, MAPK1, NFKBIA, LEPR, TXNL1, PMAIP1, ACIN1, AVEN, TNFRSF25, PRKCZ, GADD45A, TNFRSF9, TNFRSF8, EP300, DFFA, MMP11, TRAF3, CIDEB, JAK1, BCL2L2, TNFRSF4, BCL10, TCL1A, PAX7, MALT1, TNFRSF1B, PCSK9

Column: 1755-8794-2-20-S9.xls-Positional_Candidates-Kidney_gains
Caption: regions that are loss-prone in 35% of cancers (Figure 5, Panel A; Additional file **9**)  Additional file 9AM genes positional candidates in cancers (data from array-CGH)  Click here for file
Genes (30): CYCS, YWHAG, AKT3, TRAF5, DAP3, CD36, CASP2, GPR37, FCMR, MCL1, HIP1, HNRNPU, HAX1, NOD1, TNFSF18, IL24, IGFBP3, DEDD, CKS1B, TAX1BP1, HIPK2, IL6, CARD11, PEA15, MDM4, FASTK, STK17A, FASLG, NTRK1, BNIPL

Column: 1755-8794-2-20-S9.xls-Positional_Candidates-Kidney_losses
Caption: regions that are loss-prone in 35% of cancers (Figure 5, Panel A; Additional file **9**)  Additional file 9AM genes positional candidates in cancers (data from array-CGH)  Click here for file
Genes (34): CDK11A, TGFBR2, RPL5, TP73, LEPR, CDK11B, NME6, CIDEC, DNASE1L3, DFFB, PDCD6IP, GADD45A, NGF, TNFRSF4, CASP9, PRKCZ, TUSC2, JAK1, TNFRSF18, FAF1, PCBP4, TNFRSF8, TNFRSF25, PAX7, EXOG, TTF2, BCL10, PCSK9, TNFRSF14, TNFRSF9, DFFA, TNFRSF1B, RAF1, MYD88

Column: 1755-8794-2-20-S9.xls-Positional_Candidates-Leukemia_gains
Caption: regions that are loss-prone in 35% of cancers (Figure 5, Panel A; Additional file **9**)  Additional file 9AM genes positional candidates in cancers (data from array-CGH)  Click here for file
Genes (16): XIAP, IL2RG, SON, TNFRSF11B, AIFM1, MYBL1, IL9R, MYC, STK3, EBAG9, BEX3, IFNAR2, RIPK2, FOXO4, CUL4B, IFNAR1

Column: 1755-8794-2-20-S9.xls-Positional_Candidates-Leukemia_losses
Caption: regions that are loss-prone in 35% of cancers (Figure 5, Panel A; Additional file **9**)  Additional file 9AM genes positional candidates in cancers (data from array-CGH)  Click here for file
Genes (11): TNFSF13B, TNFSF11, TP53, TNFSF12, FOXO1, STK24, TNFSF13, YWHAE, RB1, PIK3R5, FXR2

Column: 1755-8794-2-20-S9.xls-Positional_Candidates-Liver_gains
Caption: regions that are loss-prone in 35% of cancers (Figure 5, Panel A; Additional file **9**)  Additional file 9AM genes positional candidates in cancers (data from array-CGH)  Click here for file
Genes (24): HNRNPU, DEDD, IL7, SGK3, MCL1, BNIPL, FASLG, MYC, NTRK1, EBAG9, RIPK2, CKS1B, FCMR, AKT3, HAX1, DAP3, STK3, IL24, TNFSF18, TNFRSF11B, TRAF5, MDM4, MYBL1, PEA15

Column: 1755-8794-2-20-S9.xls-Positional_Candidates-Liver_losses
Caption: regions that are loss-prone in 35% of cancers (Figure 5, Panel A; Additional file **9**)  Additional file 9AM genes positional candidates in cancers (data from array-CGH)  Click here for file
Genes (27): CASP6, CLU, TP53, FOXO1, NOL3, IL15, PIK3R5, TNFRSF10C, TRADD, TNFRSF10D, TNFSF11, TNFSF12, GFRA2, PTPN13, RB1, NOD2, NFKB1, TNFRSF10A, BAG4, BCL2L1, ING2, FXR2, TNFSF13, TNFRSF10B, CASP3, HMGB2, YWHAE

Column: 1755-8794-2-20-S9.xls-Positional_Candidates-Lung_gains
Caption: regions that are loss-prone in 35% of cancers (Figure 5, Panel A; Additional file **9**)  Additional file 9AM genes positional candidates in cancers (data from array-CGH)  Click here for file
Genes (37): EBAG9, AKT3, MCL1, TNFRSF11B, BNIPL, FCMR, DAP, CKS1B, GDNF, DAP3, DEDD, HNRNPU, SKP2, DIDO1, TP63, IL24, PDCD6, MDM4, RNF7, FASLG, PEA15, TNFSF10, TNFSF18, HAX1, RIPK2, MYC, MYBL2, CARD6, FXR1, TRAF5, STK3, TNFRSF6B, MYBL1, BIRC7, SRC, NTRK1, CSE1L

Column: 1755-8794-2-20-S9.xls-Positional_Candidates-Lung_losses
Caption: regions that are loss-prone in 35% of cancers (Figure 5, Panel A; Additional file **9**)  Additional file 9AM genes positional candidates in cancers (data from array-CGH)  Click here for file
Genes (44): PIK3R1, TNFAIP8, TNFRSF19, NME6, IL13, CUL4A, TNFRSF10A, IRF1, CASP6, BRCA2, RB1, FOXO1, TNFSF11, TGFBR2, DNASE1L3, STK24, EXOG, RAF1, TNFRSF10C, MYD88, NAIP, PCBP4, PDCD6IP, PTPN13, IL4, TNFRSF10B, TFDP1, ING2, TNFRSF10D, BNIP1, IL3, CIDEC, HMGB2, NFKB1, CLU, GFRA2, GFRA3, IL15, CASP3, TNFSF13B, ZNF346, TUSC2, ING1, CD14

Column: 1755-8794-2-20-S9.xls-Positional_Candidates-NEUROBLASTOMA_gains
Caption: regions that are loss-prone in 35% of cancers (Figure 5, Panel A; Additional file **9**)  Additional file 9AM genes positional candidates in cancers (data from array-CGH)  Click here for file
Genes (79): BIRC5, TNFSF12, FXR2, CARD14, AATF, STAT5A, FASTK, YWHAE, MALT1, CARD11, AKT3, BIRC6, MAP3K14, TP53, NLRC4, SPHK1, PEA15, PAWR, HAX1, BECN1, TRAF4, TNFRSF21, TNFSF13, BNIPL, NMI, MAPK7, HIPK2, BAG6, IGFBP3, DAXX, IL24, TAX1BP1, PPM1D, BCL2, PRKAR1A, FASLG, LGALS3BP, DIABLO, FCMR, HNRNPU, MYCN, STK17A, NGFR, CASP2, PMAIP1, HRK, E2F6, TNF, TRAF5, IL6, RIPK1, CKS1B, CIDEA, GPR37, BRAF, APAF1, MDM4, LTA, CYCS, MCL1, MAPT, BAK1, LGALS9, CRADD, NTRK1, STAT5B, IER3, DUSP6, PIK3R5, DEDD, CDKN1A, CORO1C, TNFSF18, TXNL1, NOD1, LMTK1, GRB2, STAT3, DAP3

Column: 1755-8794-2-20-S9.xls-Positional_Candidates-NEUROBLASTOMA_losses
Caption: regions that are loss-prone in 35% of cancers (Figure 5, Panel A; Additional file **9**)  Additional file 9AM genes positional candidates in cancers (data from array-CGH)  Click here for file
Genes (67): PCBP4, TNFRSF4, RAF1, TNFRSF14, AKT1, CHORDC1, CASP5, CDK11A, TUSC2, ATM, TCL1A, CIDEB, CASP7, ACIN1, BCL2L2, CASP9, GZMB, CDK11B, IRF9, FAF1, TP53AIP1, MYD88, TNFRSF9, TGFBR2, TNFRSF1B, PAX7, NME6, LGALS3, FAS, GFRA1, EXOG, CIDEC, GSK3B, PDCD4, GADD45G, IFNA1, PCSK9, CHUK, TNFRSF18, TNFRSF8, IL18, MOAP1, TRAF3, BIRC3, FXR1, CASP1, PDCD6IP, TNFRSF25, JAK1, PRKCZ, DAD1, TNFSF10, BAG3, BNIP3, TP63, NFKB2, CASP4, RNF7, DFFB, TCL1B, BIRC2, TP73, NFKBIA, DNASE1L3, IFNA2, DFFA, EI24

Column: 1755-8794-2-20-S9.xls-Positional_Candidates-Ovary_gains
Caption: regions that are loss-prone in 35% of cancers (Figure 5, Panel A; Additional file **9**)  Additional file 9AM genes positional candidates in cancers (data from array-CGH)  Click here for file
Genes (28): CSE1L, DAP3, DEDD, TNFRSF6B, TNFSF18, IL24, SGK3, BIRC7, TRAF5, STK3, IL7, TP63, DIDO1, EBAG9, FCMR, TNFRSF11B, SRC, GSK3B, MYBL1, FASLG, MYC, MDM4, MYBL2, CD40, RNF7, TNFSF10, FXR1, RIPK2

Column: 1755-8794-2-20-S9.xls-Positional_Candidates-Ovary_losses
Caption: regions that are loss-prone in 35% of cancers (Figure 5, Panel A; Additional file **9**)  Additional file 9AM genes positional candidates in cancers (data from array-CGH)  Click here for file
Genes (9): ING2, IL15, PTPN13, CASP3, CASP6, NFKB1, NAIP, PIK3R1, HMGB2

Column: 1755-8794-2-20-S9.xls-Positional_Candidates-Pancreas_gains
Caption: regions that are loss-prone in 35% of cancers (Figure 5, Panel A; Additional file **9**)  Additional file 9AM genes positional candidates in cancers (data from array-CGH)  Click here for file
Genes (40): CARD11, BECN1, CYCS, CSE1L, EBAG9, TNFRSF6B, CD40, CASP2, STAT3, HIP1, STK4, MYC, TAX1BP1, GRB2, MYBL2, HIPK2, IL6, DAP, STK17A, TNFRSF11B, YWHAG, BIRC7, NOD1, MAPT, SRC, PRKAR1A, GDNF, BCL2L14, GPR37, FASTK, CARD6, NGFR, PDCD6, IGFBP3, CD36, PPM1D, DIDO1, SKP2, MAP3K14, BRAF

Column: 1755-8794-2-20-S9.xls-Positional_Candidates-Pancreas_losses
Caption: regions that are loss-prone in 35% of cancers (Figure 5, Panel A; Additional file **9**)  Additional file 9AM genes positional candidates in cancers (data from array-CGH)  Click here for file
Genes (40): PDCD6IP, TNFRSF10B, IFNA1, EXOG, TUSC2, TNFSF12, ATG5, IFNB1, MYD88, IFNA2, BAG4, PIK3R5, NME6, FXR2, TGFBR2, MYB, TNFSF13, TP53, MAPK7, BAG1, GADD45G, CLU, CIDEC, B4GALT1, YWHAE, BRAF, CDKN2A, TNFRSF10C, BCL2, TNFRSF10A, PCBP4, TXNL1, DNASE1L3, MALT1, SGK1, GFRA2, RAF1, TNFRSF10D, BCL2L1, FOXO3

Column: 1755-8794-2-20-S9.xls-Positional_Candidates-Prostate_gains
Caption: regions that are loss-prone in 35% of cancers (Figure 5, Panel A; Additional file **9**)  Additional file 9AM genes positional candidates in cancers (data from array-CGH)  Click here for file
Genes (7): GPR37, MYC, EBAG9, CD36, HIP1, TNFRSF11B, YWHAG

Column: 1755-8794-2-20-S9.xls-Positional_Candidates-Prostate_losses
Caption: regions that are loss-prone in 35% of cancers (Figure 5, Panel A; Additional file **9**)  Additional file 9AM genes positional candidates in cancers (data from array-CGH)  Click here for file
Genes (14): BCL2L1, FOXO1, TNFRSF10B, FOXO3, MYB, TNFRSF10A, ATG5, TNFRSF10D, GFRA2, RB1, CLU, BAG4, TNFRSF10C, TNFSF11

Column: 1755-8794-2-20-S9.xls-Positional_Candidates-Skin_gains
Caption: regions that are loss-prone in 35% of cancers (Figure 5, Panel A; Additional file **9**)  Additional file 9AM genes positional candidates in cancers (data from array-CGH)  Click here for file
Genes (11): HIPK2, IL6, NOD1, GPR37, CYCS, TAX1BP1, TNFRSF11B, MYC, FASTK, EBAG9, CASP2

Column: 1755-8794-2-20-S9.xls-Positional_Candidates-Skin_losses
Caption: regions that are loss-prone in 35% of cancers (Figure 5, Panel A; Additional file **9**)  Additional file 9AM genes positional candidates in cancers (data from array-CGH)  Click here for file
Genes (25): FAS, TNFSF12, IFNA1, IL15RA, MAPK7, IFNA2, IFNB1, RET, GADD45G, BNIP3, BAG1, YWHAE, FXR2, CHUK, PDCD4, TP53, MAPK8, CASP7, GFRA1, TNFSF13, B4GALT1, BAG3, NFKB2, PIK3R5, AIFM2

Column: 1755-8794-2-20-S9.xls-Positional_Candidates-Stomach_gains
Caption: regions that are loss-prone in 35% of cancers (Figure 5, Panel A; Additional file **9**)  Additional file 9AM genes positional candidates in cancers (data from array-CGH)  Click here for file
Genes (16): MYC, CD40, TNFRSF11B, MYBL2, BIRC7, CSE1L, RIPK2, MYBL1, SGK3, EBAG9, DIDO1, SRC, STK4, IL7, TNFRSF6B, STK3

Column: 1755-8794-2-20-S9.xls-Positional_Candidates-Stomach_losses
Caption: regions that are loss-prone in 35% of cancers (Figure 5, Panel A; Additional file **9**)  Additional file 9AM genes positional candidates in cancers (data from array-CGH)  Click here for file
Genes (13): MOAP1, TCL1B, TCL1A, AKT1, DAD1, LGALS3, IRF9, CIDEB, TRAF3, BCL2L2, ACIN1, GZMB, NFKBIA

Column: 1755-8794-2-20-S9.xls-Positional_Candidates-Thyroid_gains
Caption: regions that are loss-prone in 35% of cancers (Figure 5, Panel A; Additional file **9**)  Additional file 9AM genes positional candidates in cancers (data from array-CGH)  Click here for file
Genes (56): BECN1, CD14, GFRA3, LGALS9, TAX1BP1, NOD1, HIP1, FASTK, MAPT, IL4, CRADD, HIPK2, IL13, GRB2, CSE1L, IL6, DAP, GDNF, NAIP, NGFR, SKP2, CD36, TRAF4, PPM1D, TNFAIP8, MYBL2, CARD14, CARD6, LMTK1, DIDO1, GPR37, PRKAR1A, STK17A, STAT5A, STAT5B, PAWR, CASP2, CARD11, ENC1, LGALS3BP, IRF1, BIRC5, AATF, SPHK1, BCL2L14, TNFRSF6B, YWHAG, IL3, STAT3, IGFBP3, CYCS, PDCD6, BNIP1, PIK3R1, MAP3K14, ZNF346

Column: 1755-8794-2-20-S9.xls-Positional_Candidates-Thyroid_losses
Caption: regions that are loss-prone in 35% of cancers (Figure 5, Panel A; Additional file **9**)  Additional file 9AM genes positional candidates in cancers (data from array-CGH)  Click here for file
Genes (19): TNFSF11, RB1, BID, LIF, BIK, LGALS1, TNFSF13B, STK24, EP300, ATF4, SSTR3, ING1, CSF2RB, FOXO1, MAPK1, MMP11, CUL4A, CARD10, TFDP1

Column: 1755-8794-2-20.nxml--AM_GENES
Caption: computationally predicted targets of MIRs, that are down regulated in the same tumours (Table **5**)  Transcriptome and proteome alterations of AM targets of MIRsBCL2CUL3DFFBHTATIPIL1AIRF1NGFRPDCD4RB1RELASTAT3TP73L
Genes (24): MAP3K14, MCL1, BCL2, XIAP, AKT1, TNFRSF10D, TNF, RELA, NFKB2, TNFRSF10C, BIRC3, FAS, BAG4, BCL2L1, IL1R1, BIRC5, BAG1, CFLAR, MYD88, IL1A, BAG3, BIRC2, NFKB1, TRAF2

Column: 1755-8794-2-20.nxml--GENE
Genes (12): CUL3, KAT5, IRF1, NGFR, RB1, IL1A, BCL2, STAT3, TP63, PDCD4, DFFB, RELA

Column: 1755-8794-2-20-S11.xls-Position-Transcription_Candidat-Breast_gains
Caption: highest rate of overlapping was found in prostate cancers (50% in regions of gain, **11**)  Additional file 11AM genes localized in loss- or gain-regions and down or up regulated, respectively  Click here for file
Genes (23): SRC, FADD, BAG6, MDM4, TFPT, LGALS9, CSE1L, CARD8, MAP3K14, GRB2, CREBBP, EPOR, MAPT, NTRK1, BECN1, DAP, TRAF5, DEDD, NLRP2, KAT5, AATF, BIRC5, LGALS3BP

Column: 1755-8794-2-20-S11.xls-Position-Transcription_Candidat-Breast_loss
Genes (6): BIRC3, NOD2, LIF, TNFRSF10B, CDKN2A, BIRC2

Column: 1755-8794-2-20-S11.xls-Position-Transcription_Candidat-Colon_gains
Genes (11): PIK3R1, STK4, YWHAG, GZMA, ENC1, MYC, STAT5A, TNFRSF11B, PPM1D, BIRC5, DIDO1

Column: 1755-8794-2-20-S11.xls-Position-Transcription_Candidat-Colon_losses
Genes (9): NFKBIA, CASP8, TXNL1, SGK1, PRKCZ, LGALS3, B4GALT1, FOXO1, IL1R1

Column: 1755-8794-2-20-S11.xls-Position-Transcription_Candidat-Kidney_gains
Genes (7): CD14, IGFBP3, CKS1B, TMBIM6, CORO1C, LRP1, CARD11

Column: 1755-8794-2-20-S11.xls-Position-Transcription_Candidat-Kidney_losses
Genes (5): PDCD6IP, TGFBR2, TNFRSF25, PCBP4, PCSK9

Column: 1755-8794-2-20-S11.xls-Position-Transcription_Candidat-Liver_gains
Genes (7): EBAG9, TNFRSF6B, BAK1, CKS1B, DEDD, STK3, CUL4B

Column: 1755-8794-2-20-S11.xls-Position-Transcription_Candidat-Lung_gains
Genes (10): TRAF4, CDK11A, CASP9, RELB, NOD1, TNFRSF1B, BAX, LGALS9, CD40, SPHK2

Column: 1755-8794-2-20-S11.xls-Position-Transcription_Candidat-Lung_losses
Genes (5): CD44, PCBP4, AKT1, BAG3, CDKN2A

Column: 1755-8794-2-20-S11.xls-Position-Transcription_Candidat-NEUROBLASTOMA_gains
Genes (52): DAP3, SRC, BNIPL, MYBL2, TRAF4, GRB2, BIRC6, AATF, BCL2, BAK1, TXNL1, CSE1L, DAXX, CASP2, PMAIP1, RB1, LGALS3BP, MDM4, TFDP1, YWHAE, LEPR, LGALS1, CUL4A, LMTK1, MYB, MAPT, BID, AKT3, E2F6, TP53, STK25, CASP10, HAX1, TTF2, SUMO1, BRCA2, FOXO3, HNRNPU, BIRC5, YWHAG, MYCN, ATF4, CYCS, NLRP1, DIDO1, IL1R1, RPL5, IER3, BOK, CKS1B, HRK, NMI

Column: 1755-8794-2-20-S11.xls-Position-Transcription_Candidat-NEUROBLASTOMA_losses
Genes (41): FAS, TNFRSF1B, NFKB1, TNFRSF8, GADD45B, GFRA1, ANGPTL4, ATM, CGB7, TRAF1, AKT1, CASP5, BAG1, RAF1, PDCD6IP, PCBP4, NFKBIA, BNIP2, BIRC2, XIAP, CASP9, BIRC3, PAX7, IRF9, DFFB, TNFSF10, BAG3, TNFRSF25, TGFBR2, TNFRSF4, DAPK1, AIFM2, TP63, PRKCZ, FADD, SPHK2, HTATIP2, KAT5, CASP1, JAK1, CASP4

Column: 1755-8794-2-20-S11.xls-Position-Transcription_Candidat-Ovary_gains
Genes (25): BOK, CUL3, HAX1, SRC, BAG6, STK3, PDCD6, STAT1, NTRK1, RIPK2, KAT5, E2F6, BAK1, SPHK1, LRP1, STK24, GULP1, TMBIM6, CUL4A, CHORDC1, PEA15, NMI, IL1R1, FADD, CFLAR

Column: 1755-8794-2-20-S11.xls-Position-Transcription_Candidat-Ovary_losses
Genes (10): TXNL1, CDKN2A, LIF, BIRC5, ABL1, CASP3, SGK1, BEX3, ENC1, LGALS1

Column: 1755-8794-2-20-S11.xls-Position-Transcription_Candidat-Pancreas_gains
Genes (46): CKS1B, AKT1, TNFSF15, BAX, STAT3, ATM, CARD11, MYC, BIRC5, LGALS3, LGALS3BP, TRAF5, FXR1, AATF, LRP1, LGALS9, STAT5A, TNFRSF19, APAF1, RELA, ACIN1, CFLAR, BAD, STAT1, TNFSF13, STK3, TAX1BP1, TRAF4, BECN1, TFPT, BBC3, STAT5B, PEA15, SRC, RIPK2, GZMA, TRAF2, CYCS, SPHK2, CARD8, BNIP2, KAT5, TNFRSF6B, FXR2, LGALS7, ENC1

Column: 1755-8794-2-20-S11.xls-Position-Transcription_Candidat-Pancreas_losses
Genes (11): PMAIP1, HUWE1, NFKB2, PDCD4, RPL5, CLU, PCBP4, LIF, BIRC2, IER3, BAK1

Column: 1755-8794-2-20-S11.xls-Position-Transcription_Candidat-Prostate_gains
Genes (6): RIPK2, SGK3, MYC, STK3, EBAG9, YWHAG

Column: 1755-8794-2-20-S11.xls-Position-Transcription_Candidat-Stomach_gains
Genes (11): EBAG9, STK4, TRIB3, PEA15, CYCS, SRC, STAT3, DAP3, YWHAG, LGALS9, AATF

Column: 1755-8794-2-20-S10.xls-Transcriptomics_Of_AM-gene; 1755-8794-2-20-S1.xls-Protein-Coding_Genes-Official_Symbol
Caption: those that are transcriptionally deregulated in these tumours (Figure 7, Panel A; Additional file **10**)  Additional file 10AM transcriptome data  Click here for file
Genes (337): PAWR, CASP7, BECN1, DIDO1, CASP10, PDCD6IP, CASP3, TNFSF12, NOL3, STK25, TRAF1, CD27, DAP, SGK1, BAX, TNFSF13, GSK3B, GADD45G, IER3, B4GALT1, HTATIP2, TFDP1, TP63, ING2, STAT3, MYBL2, IL3, SUMO1, CD14, PPM1D, MDM2, LGALS3, TGFBR2, BNIP3, MALT1, CDK11A, MAPT, HRK, CUL3, BCL2, GADD45A, TNFRSF4, EPOR, BAG3, BIRC2, PDCD5, CYCS, YWHAG, MYCN, DAPK1, STAT5B, ATM, BBC3, MAGED1, BCL2L1, LGALS7, LGALS9, DNAJB13, CREBBP, BOK, BCL2A1, DFFB, FEM1B, CASP9, EBAG9, STK4, BIRC7, TNFSF15, TNFRSF19, BAK1, MYBL1, TNFAIP8, BCL2L11, TTF2, MAPK8, MMP11, RAF1, MCL1, BCL2L14, TNFRSF25, FASTK, DNASE1L3, ZNF346, TRAF5, TNF, TFPT, BNIP1, HAX1, TNFRSF6B, TAX1BP1, RNF7, LGALS12, STK24, BAG4, IGFBP3, GULP1, IFNB1, CARD9, PCBP4, YWHAE, IFNA2, TCL1A, CARD14, MAPK7, XIAP, TNFRSF11B, CASP2, AIFM1, TNFRSF12A, IL6ST, CD44, TNFSF13B, STK17B, DAD1, AVEN, TUSC2, RELB, GZMA, TNFRSF10D, DAXX, GZMB, SPATA3, BDNF, BIRC6, CIDEB, TCL1B, FAF1, EI24, CARD8, CSE1L, HRAS, GPR37, CDKN1A, IL2RG, GDNF, CRADD, IL13, IL15RA, FXR1, BIRC3, TNFSF11, PIK3R1, TNFRSF21, CARD6, ATG5, NGF, ANGPTL4, SPHK2, IL1A, KLK3, TRAF6, BMF, TNFRSF9, TNFSF10, PMAIP1, IL15, RB1, EP300, TRIB3, BRAF, ENDOG, MAPK1, BAG1, LRP1, CASP14, CIDEA, CASP1, TP53AIP1, CDKN2A, IL4I1, BCL2L10, FCMR, RIPK2, RELA, TP53, CASP5, NDUFA13, MRPS30, KAT5, NOD1, FOXO1, IL4R, FASLG, PRKAR1A, LGALS3BP, PAX7, RET, BAD, IL7, NLRP2, GFRA2, BEX3, TMBIM6, CLU, IL4, NFKBIA, PDCD4, GFRA3, NLRC4, IRAK3, NLRP9, BNIPL, BCL2L2, DAPK3, BIRC5, CUL4B, NFKB1, IRF9, HUWE1, IL6, LIF, STAT5A, HIP1, NGFR, BID, API5, DEDD, TNFRSF14, HNRNPU, RPL5, PTPN13, LMTK1, HMGB2, NLRP14, IFNAR1, CASP6, E2F6, NME6, CASP8, PRKCZ, FAS, CHUK, MAP3K14, PIK3R5, BFAR, TRAF4, TRADD, ING1, FADD, JAK1, GRB2, GFRA1, EXOG, IL1R1, APAF1, STK17A, CIDEC, LTBR, FOXO3, TRAF2, CARD11, STAT1, PDCD6, LTA, IFNAR2, TNFRSF1B, SPHK1, CSF2RB, NLRP12, IFNG, NMI, CD36, NFKB2, TNFRSF8, CD40, CDK11B, IL9R, SRC, CUL4A, TRAF3, NAIP, TXNL1, TNFRSF1A, ACIN1, CCNE1, AIFM2, SKP2, IFNA1, STK3, TP73, BCL10, TNFRSF10A, BCL2L13, TNFRSF18, BAG6, PEA15, MDM4, SGK3, LALBA, IL18, SON, MYD88, CKS1B, AATF, NTRK1, CHORDC1, NOD2, BCL3, CGB7, TNFRSF10B, BIK, CORO1C, ABL1, DIABLO, IRF1, NLRP10, GADD45B, SSTR3, ENC1, LEPR, DUSP6, TNFSF18, MYB, MYC, BNIP2, FOXO4, NLRP8, LGALS1, DAP3, ATF4, HIPK2, CFLAR, RIPK1, PYCARD, IL24, GFRA4, CASP4, MOAP1, CARD10, DFFA, AKT1, TNFRSF10C, FXR2, PPP1R15A, BRCA2, PCSK9, AKT3

Column: 1755-8794-2-20-S1.xls-MIR_Genes-Target_Gene
Caption: Homo sapiens AM, encode 596 different mRNAs that are translated into 548 proteins (Tables **1**)  Additional file 1Gene symbol, name and localization of AM protein-coding genes and AM MIR-coding genes  Click here for file
Genes (57): TNFRSF12A, BNIP2, SGK1, MOAP1, AKT3, STK24, BAG4, RB1, BFAR, FXR2, STAT3, PDCD4, BCL2, FOXO1, DUSP6, NGFR, IRF1, TRAF4, TNFSF11, BCL2L1, LGALS1, FOXO4, PPM1D, ING2, YWHAE, STAT5B, FEM1B, TNFRSF21, API5, YWHAG, TP63, CUL3, MCL1, HNRNPU, EP300, GADD45A, NME6, TXNL1, PEA15, ZNF346, IL1A, ING1, LRP1, B4GALT1, BCL3, IGFBP3, CUL4A, TUSC2, BCL2L2, CREBBP, E2F6, MYCN, GSK3B, SON, CHUK, TMBIM6, GRB2
